Paper: PMC10952829
Gene lists read by software from the paper's tables and supplementary files (Rummagene). Names were converted to human gene symbols, whatever the organism studied; row order is not kept.

Column: ALL-78-822-s003.xlsx-Table_E3-Table_S3_Differentially_expressed_genes_in_Lol_p_1-specific_memory_B_cells_before_and_after_SLIT
Genes (252): ABRAXAS2, ACTB, ACTR3, ADAR, ADH5, AHNAK, AIM2, AKT2, ANKRA2, ANTXR2, ANXA6, AP1S2, APBB1IP, APPBP2, APPL1, ARHGAP4, ARL15, ARL4A, ASB6, ATP5MF, B4GALT1, BUB3, C14orf119, C16orf54, C18orf21, CAP1, CAPN1, CD180, CD69, CD79B, CD99, CDC16, CDC40, CDC42EP3, CDC42SE2, CEBPG, CENPF, CEPT1, CERT1, CHD3, CHD7, CHTOP, CITED2, CLPTM1L, CLSTN1, COA6, COG4, COP1, COX7A2L, CPEB3, CPNE5, CTC1, DCAF15, DDIAS, DEK, DGCR8, DNAJA4, DNAJB14, DNASE1L3, DOCK8, DOK3, DYNLL1, EGR1, EI24, EIF3A, EMB, EMD, EML4, EP400, EPS15L1, ERCC4, EVI2B, F11R, FAM177A1, FAM177B, FAM3C, FBXL17, FCER2, FGF9, FLII, FZD3, GDF7, GINS4, GMIP, GNA11, GNG2, GOT2, GPI, GPM6A, GSK3A, GSTK1, H1-3, H3-3B, HACE1, HDIP1, HELZ2, HHEX, HIGD2A, HIP1R, HLA-DMA, HLA-DOA, HLA-DRA, HLA-DRB5, HRK, HSPA8, ID3, IFI27L1, IFITM2, IGF2R, IL18R1, IL4R, ISCA1, ITGB1, ITPR1, JUN, KBTBD3, KCNMA1, KIF18A, KLF10, LBH, LIMD2, LPCAT3, LTB, LYPLAL1, LZTFL1, MAN2C1, MAPK1IP1L, MARCKS, MED25, MEN1, MESD, METTL5, MKNK1, MRPL13, MSI2, MT-CO1, MT-ND1, MT-ND5, MTERF1, MTHFD1, MTRFR, MTSS1, MYLIP, NAP1L1, NCBP2AS2, NDFIP1, NDUFA10, NDUFS1, NKG7, NPHP3, NUDT4, NUP50, OAS2, PAQR8, PARM1, PBX3, PCBP1, PCMTD2, PCTP, PDS5A, PECAM1, PER1, PFKM, PHKA2, PIK3CB, PIK3R5, PLA2G2D, PLIN3, POLR1D, POMP, POU2AF1, PPP1R14A, PPP1R18, PSMD7, PTK2B, PTK6, PTPRA, PUM2, RAB11A, RALB, RANBP2, RBM14, RESF1, RFC5, RFLNB, RIGI, RIMKLB, RNF187, RNGTT, RO60, RPA1, RPL21, RPL31, RPS9, SDHC, SELL, SERPINB1, SETMAR, SIGLEC10, SLAMF7, SLC15A4, SLC25A33, SLC25A35, SLC25A6, SLC46A3, SLFN5, SLMAP, SMG1, SNU13, SPATA33, SS18L2, STAT5B, STK38, SUB1, SWAP70, TADA1, TERF2, TEX9, TFCP2, TFEC, THOC7, TLE3, TMCC3, TMED8, TMEM106C, TMEM154, TMEM216, TRA2A, TRAF4, TRAFD1, TRIM25, TSC22D3, TSHZ1, TTC9C, TUBB, UBE2J1, UBE2N, UBE2V2, UCP2, UQCRC2, UQCRH, USP12, VPS29, WASF1, YWHAQ, YWHAZ, ZBTB10, ZBTB38, ZFAT, ZFP14, ZHX1, ZNF286A

Column: ALL-78-822-s003.xlsx-Table_E5-Table_S5_Differentially_expressed_genes_in_Lol_p_1-specific_Bmem_between_pseudotime_cluster_1_with_cluster_4
Genes (1429): AAAS, AATF, ABCG1, ABHD5, ABHD8, ABRAXAS2, ACADVL, ACAP3, ACBD3, ACP1, ACSF2, ACTB, ACTG1, ACTN4, ACTR1A, ACTR2, ACTR3, ACY3, ADCK1, ADCY1, ADD1, ADD2, ADD3, ADK, AEBP2, AFDN, AFMID, AFTPH, AGA, AGPS, AHNAK, AHR, AIM2, AK8, AKAP19, AKIRIN1, AKIRIN2, ALDH6A1, ALG5, ALKAL2, ALOX5AP, ANAPC1, ANAPC15, ANK3, ANKRD33B, ANKRD52, ANP32A, ANXA2, ANXA2R, ANXA4, ANXA5, ANXA6, ANXA7, AP1S2, AP2M1, APBA3, APBB1IP, API5, APOL3, APOM, APP, APPL1, ARF1, ARF6, ARHGAP45, ARHGAP9, ARHGDIA, ARHGDIB, ARHGEF12, ARHGEF40, ARID3A, ARID5A, ARID5B, ARL14EP, ARL2BP, ARL6IP4, ARL6IP5, ARL6IP6, ARMC1, ARMC5, ARMH3, ARPC2, ARPC3, ARPC4, ARPC5L, ARPP19, ARRDC3, ATF4, ATP23, ATP2B1, ATP5F1A, ATP5F1B, ATP5F1E, ATP5MC3, ATP5ME, ATP5MF, ATP5MG, ATP5PD, ATP5PF, ATP6AP2, ATP6V0B, ATP6V1F, ATP8B2, ATXN2, AXIN1, AZIN1, B2M, BACE2, BAIAP3, BANK1, BASP1, BATF, BAX, BCAS4, BCCIP, BCL10, BCL7A, BCL7C, BEX3, BEX4, BFAR, BICDL1, BID, BIN2, BIN3, BLK, BLMH, BOLA2B, BOP1, BORCS6, BPNT1, BRD2, BRIP1, BRIX1, BSG, BTBD2, BTG1, BTG2, BTN3A2, BUB3, BUD23, C12orf75, C16orf54, C1GALT1, C21orf58, C5orf15, CAB39, CACYBP, CALHM2, CALM1, CALM2, CALM3, CAMLG, CAMTA1, CANT1, CAPG, CAPN1, CAPN2, CAPNS1, CAPRIN1, CAPZA1, CAPZB, CARM1, CASK, CASP8AP2, CAST, CBLL1, CBX3, CCDC144A, CCDC167, CCDC34, CCDC88C, CCDC92, CCR1, CCR7, CCRL2, CCT3, CCT5, CD1C, CD22, CD27, CD52, CD53, CD69, CD70, CD72, CD79A, CD82, CD83, CD84, CD86, CD96, CD99, CDAN1, CDC123, CDC14B, CDC16, CDC26, CDC37, CDC42EP3, CDCA7, CDK11A, CDK14, CDK2AP2, CDK5, CDKN2D, CDR2, CDV3, CENPK, CEP57, CEP63, CFAP97, CFLAR, CHAD, CHAF1A, CHAMP1, CHD1, CHD3, CHKA, CHMP6, CHST15, CHST2, CIITA, CIPC, CKAP4, CLASRP, CLIC1, CLIC4, CLINT1, CLIP4, CLK3, CLPTM1L, CLSTN1, CLSTN3, CLTA, CLTB, CLTC, CLUH, CMTM6, CNDP2, CNIH1, CNN2, COA1, COASY, COBLL1, COCH, COL18A1, COL4A4, COMMD6, COMMD8, COPB1, COPS6, COQ10B, CORO1A, CORO7, COTL1, COX17, COX5A, COX7A2L, COX7C, COX8A, COXFA4, CPNE1, CPNE3, CPNE5, CPOX, CR1, CRBN, CREB1, CRIP2, CRTAP, CRYZ, CSNK1A1, CSNK2B, CTC1, CTDSPL2, CTNND1, CTSH, CXCR4, CYB5B, CYBB, CYCS, CYSLTR1, CYTIP, DAAM1, DAXX, DBF4, DBP, DCAF15, DCAF4, DCAF6, DCAF7, DCAF8, DCPH1, DCTD, DCTN5, DDAH2, DDIT4, DDX20, DDX39A, DDX3X, DDX3Y, DDX41, DECR1, DEK, DENND1B, DGKE, DHCR24, DHPS, DHRS12, DHRS9, DHX15, DHX57, DLGAP4, DMTF1, DMWD, DNAH1, DNAH8, DNAJA2, DNAJC10, DNAJC13, DNAJC21, DNAJC9, DNM3, DNMT1, DNTTIP1, DOCK10, DOCK2, DOCK8, DOP1B, DPAGT1, DPF2, DPY30, DPYSL2, DSE, DSP, DSTN, DTX1, DUSP1, DUT, DXO, DYNC1I2, DYNLL1, DYNLRB1, DYRK2, E2F2, EAF2, EBP, EDEM1, EEF1B2, EEIG1, EFCAB14, EGLN1, EGR1, EHD1, EHD3, EID1, EIF2S1, EIF3A, EIF3H, EIF3J, EIF4E3, EIF4H, EIF5A, EIF5AL1, ELAPOR2, ELK3, ELL2, ELOA, ELOF1, ELOVL5, EMB, EMC6, EMC8, EML2, EML4, EMP3, ENO1, ENTPD4, EPHA4, EPOR, EPRS1, EPS15L1, ERCC1, ERCC2, ERGIC3, ERH, ERO1A, ESD, ETFDH, ETV7, EVI2A, EVI2B, EVI5L, EXOC2, EXOG, EYA2, EZH2, EZR, F8A1, FADS3, FAM107B, FAM120AOS, FAM174C, FAM204A, FAM219B, FAM3A, FAM76A, FBLN5, FBXO28, FBXO3, FBXO32, FCER2, FCGR2B, FCMR, FCRL2, FCRL3, FCRL5, FCRLA, FDFT1, FDPS, FEM1C, FHOD1, FKBP11, FKBP1A, FKBP2, FLI1, FLII, FLNA, FMNL1, FNBP1, FOCAD, FOSL2, FOXP1, FRG1, FSCN1, FURIN, FUT7, FXR1, FXYD1, FXYD5, G3BP1, GAB2, GALNT1, GAPDH, GATAD2A, GCC2, GCH1, GCLC, GCSAM, GEMIN5, GFPT1, GGCT, GLIPR1, GLRX, GLS, GLYR1, GMFG, GNAI3, GNB2, GNG2, GOLGA8A, GOLPH3, GOT2, GPATCH11, GPI, GPKOW, GPR137, GPR183, GRAMD1C, GRK3, GRK5, GRK6, GRSF1, GSE1, GSK3A, GSN, GSTK1, GTF2F1, GTF3C6, GUK1, H2AZ2, H3-3A, HADHA, HARS2, HCCS, HCLS1, HCST, HEATR3, HECTD3, HERPUD1, HERPUD2, HFE, HHEX, HIPK2, HLA-A, HLA-DMA, HLA-DMB, HLA-DPA1, HLA-DPB1, HLA-DRA, HLA-E, HMGA1, HMGB1, HMGB3, HNRNPF, HNRNPH3, HNRNPK, HNRNPUL2, HOPX, HP1BP3, HPCAL1, HRK, HS1BP3, HSDL2, HSH2D, HSPA8, HSPH1, HTR3A, HVCN1, HYLS1, HYOU1, ICAM1, ICAM3, ID3, IDH2, IDNK, IER2, IFITM2, IFNAR1, IFRD2, IFT52, IGBP1, IGF2BP3, IL13RA1, IL16, IL2RG, IL4R, ILDR1, IQCB1, IQCE, IRAG2, IRF2, IRF2BP2, IRF5, IRS2, ISG20, ISOC2, ISY1, ITCH, ITGA3, ITGA4, ITGAM, ITGB1, ITGB2, ITIH1, ITM2B, ITPR1, ITPRIPL2, ITSN2, JADE2, JAZF1, JCHAIN, JMJD6, JMJD8, JPT1, JUN, JUNB, JUND, KARS1, KAT7, KAT8, KCNIP2, KCNMA1, KCNQ5, KCTD7, KDELR2, KIF11, KIF1C, KIF2A, KIF3B, KLF11, KLF13, KLF15, KLF8, KLF9, KLHL28, KMO, KMT5A, KPNA6, KRABD4, KRTCAP2, KYNU, LAIR1, LAPTM5, LARGE2, LARS1, LAS1L, LASP1, LBH, LCP1, LCP2, LDHA, LGALS3, LIMD2, LITAF, LMF1, LMLN, LMO2, LMO4, LPCAT1, LPXN, LRCH4, LRRC8C, LRRFIP1, LRRK2, LSM10, LSM14A, LSP1, LTA, LTAP1, LTB, LY86, LY96, LYN, LYPLAL1, LYRM1, LYSMD3, LYST, MACO1, MAEA, MAFF, MAGED2, MAGOH, MAL, MAN2A1, MANF, MAP2K2, MAP3K2, MAP4, MAP4K2, MAP4K4, MAP7, MAPK13, MAPK1IP1L, MAPK9, MAPKAPK5, MARCKS, MAT2B, MATR3, MAZ, MBD4, MBNL2, MCMBP, MCOLN2, MDFIC, MDH1, MED18, MED27, MEF2C, METTL18, METTL26, METTL2A, MFNG, MFSD11, MGAT4A, MGLL, MICU2, MID1IP1, MIDN, MIF4GD, MIIP, MINDY2, MINK1, MIS18BP1, MIXL1, MKNK2, MLLT3, MMADHC, MOB3A, MORF4L1, MPC2, MPEG1, MRPL15, MRPL20, MRPL33, MRPL49, MRPS15, MRPS18B, MRPS21, MRPS27, MRPS30, MRPS5, MRPS6, MSH3, MSN, MT-ATP6, MT-ATP8, MT-CO2, MT-CYB, MT-ND1, MT-ND2, MT-ND3, MT-ND4, MT-ND4L, MT-ND5, MTA2, MTAP, MTCH2, MTHFD1, MTRES1, MTSS1, MTX3, MVK, MYADM, MYH9, MYL12A, MYL12B, MYO1D, NAA16, NAA50, NAAA, NABP2, NADK2, NAMPT, NAP1L1, NARS1, NCF4, NCOR2, NDC80, NDUFA10, NDUFA12, NDUFA3, NDUFA5, NDUFB10, NDUFB11, NDUFB3, NDUFB5, NDUFS1, NDUFS7, NDUFV3, NECAP2, NEK6, NELFB, NFATC2, NFATC3, NFE2L1, NFKBIA, NHERF1, NIBAN1, NIBAN3, NIP7, NLGN4Y, NLRC3, NMD3, NME2, NME4, NMI, NNT, NOAZFP, NOL10, NOL4L, NOP10, NPAT, NSD2, NSL1, NSUN2, NT5C, NT5C3A, NT5DC1, NT5E, NTAN1, NTNG1, NUCB1, NUDT21, NUDT4, NUGGC, NUP50, NUP62, NUTF2, NXPH4, OAZ1, ODC1, OGDH, ORMDL2, OSGEP, OST4, OSTF1, OTUD6B, OXLD1, P2RX5, P4HTM, PABPC4, PAFAH1B1, PAG1, PAIP2B, PAK2, PAQR7, PARK7, PARM1, PARN, PARP1, PARP4, PARP8, PARVB, PAX5, PBXIP1, PCBD2, PCBP1, PCBP2, PCDH9, PCED1B, PCGF1, PCK2, PCNP, PCNT, PDCD2, PDCD2L, PDCD6IP, PDCL3, PDE4B, PDE4D, PDHA1, PDHB, PDIA6, PDP1, PDPK1, PDSS1, PEA15, PECAM1, PECR, PERP, PFDN4, PFDN5, PFKP, PFN1, PGK1, PGLS, PGM1, PHF14, PHF3, PHKG2, PHTF2, PHYH, PIEZO1, PIGC, PIK3C2B, PIK3R1, PIK3R5, PIM3, PIP4K2C, PITPNC1, PLAC8, PLBD2, PLEK, PLEKHG7, PLEKHJ1, PLIN3, PLK4, PLLP, PLP2, PLPP5, PLXNA3, PMVK, PNOC, PNRC2, POC5, POLDIP3, POLE3, POLK, POLR1D, POLR2K, POLR3C, POMP, POP7, POU2AF1, PPA1, PPDPF, PPIA, PPIB, PPP1CA, PPP1CB, PPP1R18, PPP1R9B, PPP2CA, PPP2R1A, PPP2R5C, PPP2R5E, PPP3CC, PPP3R1, PPP4R3B, PRDM4, PRDX1, PRDX2, PRDX3, PRDX5, PREX1, PRIM2, PRKAB1, PRKACB, PRKAG1, PRKCA, PRKCD, PRKRIP1, PRMT2, PRPF18, PRR11, PRRC2C, PRXL2B, PSIP1, PSKH1, PSMB2, PSMB3, PSMB7, PSMB8, PSMC1, PSMD11, PSMD13, PSMD14, PSMD6, PSMD7, PSME1, PSME3, PSMG1, PSTK, PTAFR, PTBP1, PTBP3, PTCD2, PTEN, PTK2B, PTMA, PTMS, PTP4A2, PTPN6, PTPRJ, PTRHD1, PUF60, PUM2, PYCARD, QDPR, QTRT2, R3HDM4, RAB10, RAB11A, RAB14, RAB27A, RAB2A, RAB31, RAB33A, RAB35, RAB37, RAB3GAP1, RAB3GAP2, RAB5B, RAB6A, RAB7A, RABEP1, RABGAP1L, RABL6, RAD1, RAD17, RAD21, RAD51AP1, RAI1, RALB, RALGPS2, RALY, RAN, RANBP2, RANBP3, RANBP9, RANGAP1, RANGRF, RAP1A, RAP1B, RAP2A, RAP2B, RAPGEF1, RASA3, RASGRP1, RASGRP2, RASGRP3, RASSF3, RBBP6, RBM12, RBM18, RBM3, RBM4, RBM42, RBM45, RBX1, RCAN3, RCC2, RCSD1, RDX, REEP5, REL, RELA, REST, RETREG3, RFTN1, RHBDF2, RHEB, RHOA, RHOB, RHOG, RHOH, RHOQ, RIC1, RIN3, RIOK3, RIPOR2, RNASEH2B, RNASEK, RNF125, RNF126, RNF170, RNF19A, RNF2, RNF34, RNGTT, ROCK1, RPAP3, RPL13A, RPL3, RPL34, RPL36AL, RPL38, RPL8, RPL9, RPLP1, RPLP2, RPN2, RPS11, RPS16, RPS18, RPS19, RPS26, RPS27, RPS27A, RPS3, RPS4Y1, RPS9, RRN3, RSRP1, RUNX3, RUVBL1, RWDD4, S100A10, S100A4, S100A6, SAMD3, SAMHD1, SAMSN1, SANBR, SAP18, SART1, SART3, SATB1, SCAMP2, SCAP, SCARB1, SCIMP, SCML4, SCN3A, SCOC, SCP2, SCPEP1, SCRN1, SDAD1, SDHAF1, SDR16C5, SEC11A, SEC14L1, SEC22B, SEC31A, SEC61A1, SEC61G, SEC62, SEL1L3, SELENOT, SELL, SELPLG, SEMA4D, SENP1, SERBP1, SERINC3, SERPINB1, SERPINB6, SESTD1, SF3B6, SH3BGRL3, SH3BP1, SH3BP5, SH3YL1, SHISA8, SHOC2, SHROOM1, SIDT1, SIGIRR, SINHCAF, SIT1, SKAP1, SKAP2, SLC12A7, SLC15A4, SLC16A10, SLC16A3, SLC20A1, SLC25A30, SLC25A39, SLC25A42, SLC25A43, SLC2A4RG, SLC4A7, SLC4A8, SLC66A3, SLC6A6, SLC75A1, SLC9A1, SLC9A3, SLC9B2, SLFN13, SMAGP, SMAP1, SMAP2, SMARCA5, SMARCB1, SMARCC1, SMARCD2, SMC4, SMG1, SMG5, SMIM12, SMIM14, SMIM20, SMS, SMYD3, SND1, SNIP1, SNRNP200, SNRPD1, SNRPE, SNRPF, SNU13, SNX1, SNX11, SNX22, SNX3, SNX4, SNX6, SOD1, SORL1, SP140, SPIB, SPRING1, SPSB1, SPTAN1, SPTBN1, SPTSSA, SQLE, SQOR, SREBF2, SREK1IP1, SRP72, SRPRB, SRRM1, SRSF3, SS18L2, SSBP3, SSH1, SSPN, STAG2, STAG3, STAP1, STARD4, STARD7, STAT2, STAT5A, STAT5B, STIP1, STK16, STK24, STK25, STK26, STK38, STK38L, STK40, STMN3, STRAP, STRBP, STX5, STXBP3, SUB1, SUMO1, SUMO2, SUN1, SUPT16H, SWSAP1, SYK, SYNGAP1, SYNGR2, SYNPO, SYTL1, TADA3, TAF10, TAF12, TAGLN2, TAMALIN, TANGO2, TAOK3, TAP1, TAPBP, TAPBPL, TAPT1, TAX1BP1, TBC1D10C, TBC1D4, TBCA, TBK1, TBXAS1, TCAIM, TCEA1, TCF25, TCF7, TCF7L1, TCL1A, TCTA, TECPR1, TEDC1, TEFM, TENT5A, TENT5C, TEPSIN, TERF2, TES, TET1, TEX9, TFE3, TFIP11, TFRC, TGFB1, TGIF2, TGOLN2, THEM4, THOC7, TIAM2, TICAM1, TIMM22, TIMM9, TINF2, TKFC, TKT, TLE1, TLE3, TLE4, TLE5, TLN1, TM9SF3, TMBIM1, TMCO1, TMED9, TMEM106B, TMEM123, TMEM126A, TMEM154, TMEM156, TMEM167A, TMEM167B, TMEM181, TMEM273, TMEM33, TMEM38A, TMEM79, TMEM9B, TMOD3, TMSB10, TMSB4X, TMT1A, TNFSF10, TNIK, TNIP1, TOB2, TOLLIP, TOP1, TOR1B, TOR4A, TP53I11, TP53I3, TPCN2, TPPP3, TPR, TRA2A, TRAF1, TRAFD1, TRAM1, TRAPPC12, TRAPPC2, TRERF1, TRIB3, TRIM24, TRIM25, TRIM26, TRIM33, TRIM69, TRMU, TSC22D4, TSEN15, TSEN2, TSHZ2, TSLIG3C, TSNAX, TSPAN3, TSPO, TTC39C, TTC9C, TTL, TTN, TUBA4A, TUBB, TXN, TXN2, TXNDC9, TXNL1, TYK2, UBAP1, UBAP2L, UBC, UBE2A, UBE2G1, UBE2I, UBE2J1, UBE2L3, UBE2N, UBE2Z, UBE3B, UBLCP1, UBQLN2, UCHL1, UCKL1, UCP2, UFD1, UHRF2, UPF3A, UQCRC2, UQCRH, UQCRHL, USP22, USP24, USP28, USP38, USP49, USP53, UVRAG, VAMP8, VAPA, VARS1, VASP, VAV2, VCL, VCP, VCPKMT, VDAC1, VDAC3, VIRMA, VKORC1L1, VMP1, VPS26C, VPS29, VPS51, VPS9D1, VRK1, VSIG1, WASHC4, WDR6, WEE1, WIPF1, WIPI1, WTAP, XRCC5, XRCC6, XRN2, XYLT1, YBX1, YBX3, YDJC, YPEL3, YTHDF2, YWHAB, YWHAE, YWHAH, YWHAQ, YWHAZ, ZBTB10, ZBTB38, ZC3H18, ZC3H7A, ZCRB1, ZDHHC2, ZDHHC4, ZEB2, ZFAND6, ZFP36L1, ZFR, ZMIZ1, ZMIZ2, ZNF143, ZNF260, ZNF276, ZNF277, ZNF292, ZNF318, ZNF326, ZNF335, ZNF428, ZNF43, ZNF44, ZNF558, ZNF689, ZNF692, ZNF773, ZNF880, ZNF92, ZNG1A, ZNHIT3, ZRSR2, ZSWIM9, ZYX

Column: ALL-78-822-s003.xlsx-Table_E7-Table_S7_Differentially_expressed_genes_comparing_pseudotime_cluster_3_with_cluster_4
Genes (1279): ABCA7, ABCB4, ABCC1, ABCF2, ABHD11, ABHD14B, ABHD15, ABHD18, ABHD6, ACAA1, ACAA2, ACADVL, ACAT2, ACBD3, ACER3, ACLY, ACOT8, ACP5, ACSL3, ACTN4, ACTR3, ACYP2, ADA2, ADAP1, ADCY3, ADCY7, ADD2, ADGRE5, ADGRG5, AEBP1, AFF3, AGAP2, AGAP3, AGAP6, AGTPBP1, AK8, AKAP13, AKR1A1, AKT2, ALKBH4, ALKBH6, ALOX5, ALOX5AP, AMDHD2, AMN1, AMPD2, AMPD3, ANAPC11, ANAPC5, ANKLE2, ANKRD17, ANXA2, AP1M1, AP1S2, AP2A1, AP2S1, AP5B1, AP5M1, APAF1, APEX1, APOBEC3A, APOBEC3G, APOL6, APP, APPBP2, APRT, ARB2A, ARF3, ARF4, ARHGAP1, ARHGAP17, ARHGAP25, ARHGAP27, ARHGAP30, ARHGAP9, ARHGEF3, ARHGEF35, ARID3A, ARID5B, ARIH2, ARL4C, ARL4D, ARL6IP1, ARMH1, ARPC1B, ARPC4, ARPC5, ARPC5L, ARSA, ARSD, ASAH1, ASCL2, ASH2L, ATP1A3, ATP2A2, ATP2A3, ATP2B4, ATP2C1, ATP5F1A, ATP5MC1, ATP5MF, ATP5PB, ATP6AP1, ATP6V0D1, ATP6V0E1, ATPSCKMT, AURKAIP1, B2M, B4GALT1, B4GALT5, BACH2, BAG1, BAP1, BBX, BCAP31, BCAT1, BCL2, BCL2A1, BDP1, BECN1, BHLHE40, BICD2, BLCAP, BLOC1S2, BMPR2, BNIP3L, BOC, BORA, BRAP, BRI3BP, BRIP1, BRK1, BSG, BST2, BTAF1, BTK, BTN3A1, BTN3A2, BZW2, C14orf119, C19orf47, C1GALT1, C1orf174, C1orf52, C6orf89, C9orf78, CAD, CADM1, CALM2, CAMK2D, CAPN1, CAPN15, CAPNS1, CAPZA1, CAPZB, CARD11, CARHSP1, CASP10, CASP4, CBFA2T3, CBFB, CBLB, CC2D1A, CCDC191, CCDC28A, CCDC50, CCDC57, CCND2, CCNDBP1, CCNG1, CCR1, CCR6, CCZ1, CD164, CD180, CD19, CD1C, CD1D, CD200, CD200R1, CD24, CD47, CD48, CD52, CD53, CD55, CD63, CD68, CD69, CD70, CD72, CD79A, CD79B, CD84, CDC40, CDC42EP3, CDCA7, CDIPT, CDK11B, CDKL1, CELF1, CEP104, CERK, CERS5, CFL1, CHD3, CHD8, CHD9, CHFR, CHMP4B, CHRAC1, CHST12, CHST2, CHTOP, CIAO2A, CIB1, CIDEB, CKAP5, CKS2, CLEC2B, CLEC4A, CLMB, CLMN, CLN8, CLPTM1L, CMTM3, CMTM7, CNFN, CNOT10, COA3, COCH, COG7, COL9A2, COL9A3, COLGALT1, COPA, COPRS, COPS4, COQ10A, COTL1, COX11, COX5B, COXFA4, CPEB2, CPEB4, CPED1, CPNE5, CPPED1, CPT1A, CREB3L2, CRIP1, CRLS1, CS, CSGALNACT1, CSK, CSNK2B, CSRP1, CSTB, CTDSP1, CTNNB1, CTNNBIP1, CTSA, CTSB, CTSC, CTSO, CTSS, CTSZ, CUEDC2, CUL4B, CXCR3, CXCR4, CYB561A3, CYBC1, CYSLTR1, CYTH4, DAPK2, DAPP1, DBNL, DCAF11, DCAF16, DCUN1D1, DDAH2, DDX59, DECR1, DEF8, DELE1, DEMA1, DENND5A, DENND5B, DERL2, DHRS4L2, DHX35, DHX36, DHX8, DIAPH1, DICER1, DNAJB14, DOK3, DPEP2, DPP7, DSE, DTD2, DTX1, DUS2, DUSP1, DUSP2, DUSP22, DUSP5, DVL3, DYNLL1, DYNLRB1, DYRK2, E2F2, E2F7, EBI3, ECH1, ECI1, EDF1, EEF1A1, EFHD2, EFTUD2, EHD4, EIF2AK1, EIF3D, EIF3I, EIF4E2, EIF4E3, EIF4G2, EIF4G3, EIF5, EIF5A, EIPR1, ELK3, ELK4, EMB, EMC1, ENC1, ENDOD1, ENTPD1, ENTREP3, EP400, EPHB6, EPM2AIP1, EPN1, ERAP2, ERCC6, ERP29, ESS2, ESYT1, ESYT2, ETFA, ETNK1, EVI2B, EVL, EXOC3, FADS2, FAM131A, FAM199X, FAM234A, FAM32A, FAM43A, FAM89A, FBRSL1, FBXL15, FBXO10, FBXO28, FBXO7, FCER2, FCGR2A, FCGR2B, FCGRT, FCHO1, FCMR, FCRL2, FCRL3, FCRL5, FCRLA, FERMT3, FES, FGD2, FGD3, FGR, FHIT, FIG4, FLNB, FNDC3B, FOS, FOSB, FOXK2, FOXN2, FOXO4, FOXP1, FRMD8, FTH1, FTO, FUOM, FYN, FZD1, GAB3, GABARAPL2, GAK, GALNT1, GALNT10, GAPDH, GAPT, GAS7, GCSAM, GDI2, GEN1, GET1, GGCT, GHDC, GIMAP1, GINM1, GLIPR1, GLO1, GM2A, GNAI2, GNAS, GNAZ, GNG3, GNPTAB, GOLGA4, GOLGA8B, GOT1, GPATCH1, GPATCH2, GPCPD1, GPKOW, GPR18, GPR183, GPRIN3, GPSM3, GPX4, GRAMD1C, GRB2, GRHPR, GRK3, GRN, GSAP, GSN, GSPT1, GSR, GSTK1, GSTP1, GTF2A2, GTF2I, GTF3C4, GTSF1, GTSF1L, GUF1, GZMM, H2AC6, H2AJ, H2AZ1, H2BC21, HADHB, HCK, HCN2, HDAC3, HDAC9, HDDC2, HEATR5B, HEBP1, HEG1, HES1, HEXIM1, HIBCH, HIC1, HIKESHI, HIP1, HIPK2, HLA-B, HLA-DMA, HLA-DMB, HLA-DPA1, HLA-DPB1, HLA-DQA2, HLA-DRA, HLA-DRB1, HLA-DRB5, HLA-E, HMGN3, HMOX1, HNRNPUL1, HOPX, HPS1, HPS5, HSD17B4, HSPA6, HSPA9, HSPB1, HTR3A, HTT, HVCN1, IDH3A, IDI1, IDS, IFITM2, IFNAR2, IFNGR1, IFNGR2, IFNLR1, IFT20, IFT57, IL10RA, IL13RA1, IL17RA, IL4R, ILRUN, INPPL1, INTS15, IPO13, IPO5, IPO8, IQGAP2, IRAG2, IRF4, ISG20L2, ITFG2, ITGAE, ITGAX, ITGB1, ITGB7, ITM2C, ITPA, ITPK1, ITPR1, ITPR2, IVNS1ABP, JADE1, JADE3, JAM3, JAML, JAZF1, JCHAIN, JTB, JUN, JUNB, KANSL1, KCNIP2, KCNMA1, KCTD6, KHDRBS1, KIAA0040, KIAA0930, KIAA2013, KIF3B, KLF3, KLF6, KLF9, KLHL36, KLK1, KMO, KMT2C, KMT2D, KPNA2, KPNA3, KRABD3, KYNU, LAMP1, LAMP2, LAMTOR2, LAMTOR5, LAPTM5, LARGE2, LARP1, LARS1, LBH, LBR, LCOR, LDAF1, LDHB, LEPROT, LFNG, LGMN, LILRB1, LIMD1, LIMK1, LITAF, LMBRD1, LMO2, LNPEP, LPAR2, LPAR5, LPGAT1, LPXN, LRRC14, LRRC37B, LRRC42, LRRC58, LRRC59, LRRK1, LRRK2, LSM3, LSM7, LSP1, LTAP1, LTB, LY6E, LYN, LYPLAL1, LYST, MAGED1, MAL, MAN2C1, MAP1LC3B, MAP2K1, MAP3K8, MAP4K1, MAP4K5, MAP7, MAPRE2, MARCKSL1, MARK2, MARK3, MASTL, MBD4, MCCC2, MCL1, MCM3AP, MCM5, MCM9, MDH2, MEF2A, MEF2C, MEGF8, MEGF9, MFSD1, MGA, MGAT4A, MGME1, MICAL1, MICU2, MID1IP1, MILR1, MLEC, MMS22L, MNDA, MOB1A, MORC3, MOSPD3, MPEG1, MPND, MROH1, MRPL28, MRPL40, MRPS12, MRPS9, MS4A1, MS4A7, MSI2, MT-CO1, MT1X, MT2A, MTDH, MTFR1L, MTM1, MTMR12, MTPN, MX1, MX2, MYBBP1A, MYDGF, MYLIP, MYO5A, MZB1, NAA15, NAA20, NAA35, NAA38, NAA60, NABP1, NADK, NAGK, NAP1L1, NASP, NAT14, NAXD, NAXE, NBPF10, NBPF14, NBPF26, NBR1, NCKAP1L, NCOA3, NCOA4, NDEL1, NDST1, NDUFA8, NDUFAF4, NDUFB7, NDUFB8, NDUFS5, NDUFS8, NEB, NELFE, NEXMIF, NFATC1, NFATC2, NFATC3, NFKBIA, NFKBIE, NFX1, NIBAN1, NIBAN3, NIPAL2, NLRC5, NONO, NOP56, NOP9, NOTCH2, NPLOC4, NPM3, NR4A1, NR4A2, NSMCE4A, NT5C2, NT5E, NUDT3, NUMA1, NUMB, NUP210, NUP37, NUP43, NXPH4, OAS1, OGT, OPTN, ORAI1, ORAI2, ORMDL3, OS9, OSBPL11, OSTM1, OTUB1, OXA1L, P2RX5, P4HB, PAFAH1B3, PAFAH2, PAG1, PAIP1, PARM1, PARP15, PARP9, PBXIP1, PCBD1, PCDH9, PCID2, PCK2, PCM1, PCMTD1, PCMTD2, PCNX4, PCSK7, PDCD6, PDCD7, PDE4D, PDE4DIP, PDLIM1, PDSS2, PDXDC1, PEA15, PEAK1, PFKFB2, PGAM1, PGD, PGS1, PHACTR2, PHB1, PHF20L1, PHF3, PHTF1, PHYKPL, PICALM, PIH1D1, PIK3R5, PIKFYVE, PIP5K1A, PIP5K1C, PITHD1, PITRM1, PJA1, PKD1, PKM, PLAC8, PLCB2, PLCG2, PLD4, PLEK, PLEKHG1, PLEKHJ1, PLEKHO1, PLEKHO2, PLOD3, PLP2, PLPP3, PLPP5, PLTP, PLXNC1, PNP, PNPLA6, PNPLA8, POLD2, POLD3, POLDIP2, POLR2F, POP4, POU2F1, POU2F2, PPARA, PPCDC, PPDPF, PPHLN1, PPIH, PPIL4, PPM1K, PPP1CA, PPP1R14A, PPP1R16B, PPP2R3C, PPP6R1, PRAG1, PRDX1, PRDX3, PRDX4, PRDX5, PREX1, PRICKLE1, PRKACA, PRKAG2, PRKD3, PRKDC, PRKX, PRMT1, PRMT2IP, PRMT6, PROSER3, PRPF4, PRPSAP1, PRR13, PRRC2A, PRRC2C, PRXL2A, PSAP, PSIP1, PSMA5, PSMB9, PSMF1, PSMG3, PTMA, PTP4A2, PTPA, PTPN1, PTPN11, PTPN12, PTPN18, PTPN2, PTPN22, PTPN6, PTPRC, PTPRJ, PTTG1IP, PUS10, PXK, PYCR2, PYGO2, PYHIN1, QKI, QTMAN, RAB11FIP1, RAB14, RAB1B, RAB29, RAB2A, RAC1, RAC2, RACK1, RAI1, RALBP1, RALGPS2, RAP1GDS1, RAPGEF2, RAPGEF6, RARS1, RASGEF1B, RASGRP3, RASSF2, RB1, RBBP4, RBM10, RBM14, RBM33, RCC2, RCL1, RDH5, REL, RELT, REPS2, RER1, RESF1, RETREG2, RFLNB, RFX3, RGS1, RGS2, RHEX, RHOB, RHOF, RHOH, RIC3, RIN3, RIOK3, RIPOR2, RMDN2, RNASE6, RNASET2, RNF11, RNF130, RNF141, RNF187, RNF19B, RNF20, RNF213, RNGTT, RNH1, RPA1, RPL13, RPL21, RPL32, RPL36A, RPL39L, RPN1, RPP25, RPS11, RPS12, RPS23, RPS26, RPS27L, RPS6KA1, RPS6KA3, RPTOR, RTCB, RTF2, RTN2, RTN3, RTN4, RUSC1, S100A11, S1PR4, SAFB2, SAMD9L, SAMHD1, SASH3, SAT1, SAV1, SBNO2, SCAMP4, SCAMP5, SCN3A, SCRIB, SDHA, SDHD, SDR16C5, SEC13, SEC23B, SECISBP2, SELENOT, SELENOW, SELL, SEMA4B, SEMA7A, SERPINB8, SESN3, SESTD1, SETBP1, SFT2D2, SGPP1, SH3BGRL, SH3BP5, SH3GL1, SH3GLB1, SH3TC1, SH3YL1, SHCBP1, SHKBP1, SHMT2, SIDT2, SIGLEC10, SIGLEC14, SIGLEC6, SIGMAR1, SIN3A, SINHCAF, SIVA1, SKAP1, SKIC3, SLA, SLAMF6, SLBP, SLC12A7, SLC1A5, SLC23A2, SLC25A23, SLC25A3, SLC25A42, SLC2A3, SLC30A7, SLC38A1, SLC44A2, SLC50A1, SLC5A3, SLC60A2, SLC71A2, SLC7A6OS, SLC9D1, SLFN13, SLMAP, SMAGP, SMAP2, SMCHD1, SMG1, SMG7, SMIM14, SMPD3, SMYD2, SNAP23, SNN, SNRPC, SNRPD3, SNX17, SNX18, SNX22, SNX5, SNX8, SNX9, SOS1, SOX5, SOX7, SP4, SPAG9, SPART, SPAST, SPEN, SPG21, SPI1, SPOPL, SRGAP2, SRGN, SRRM1, SRSF6, SRSF7, SRSF9, SSBP3, SSBP4, SSR1, ST3GAL2, ST3GAL5, ST6GAL1, STAC3, STAG3, STAP1, STAT3, STK4, STMP1, STRBP, STX7, SUB1, SUCLG1, SUCLG2, SUGT1, SUMF1, SUMF2, SYF2, SYK, SYT1, SYT11, SYVN1, SZRD1, TAB1, TAF1, TAGLN2, TAMALIN, TANK, TAP2, TARDBP, TARS2, TAS1R3, TATDN3, TBC1D22A, TBC1D9, TBC1D9B, TBCB, TBX21, TCF4, TCF7, TCF7L1, TCIRG1, TCP1, TENT5A, TEP1, TEX9, TFEB, TFEC, TGFBR1, TGFBR2, THAP4, THEMIS2, THOC2, THTPA, TIMM17A, TIMM17B, TIMM29, TIPARP, TIPRL, TLE3, TLE4, TLN1, TLR10, TM9SF2, TMBIM6, TMEM116, TMEM123, TMEM141, TMEM219, TMEM248, TMEM258, TMEM268, TMEM38A, TMEM43, TMEM50A, TMEM65, TMEM71, TMEM9, TMSB10, TMSB4X, TMTC4, TNFRSF13B, TNFRSF1B, TNFSF12, TNIK, TNIP2, TNKS2, TNRC6A, TNS3, TOB1, TOMM34, TOR1A, TOR3A, TOX4, TP53I11, TP53INP1, TPD52, TPI1, TPM3, TPM4, TPT1, TRANK1, TRAPPC1, TRAPPC3, TRIOBP, TRIR, TRMO, TRPS1, TSEN15, TSHZ2, TSPAN3, TSPAN31, TSTD2, TTC13, TTC17, TTC38, TTC7A, TTPAL, TUBB6, TUFM, TXLNG, TXNIP, UBA1, UBA5, UBALD1, UBC, UBE2G2, UBE2H, UBE2J1, UBE3C, UBFD1, UBL5, UBL7, UBN1, UBR4, UBXN1, UCP2, UFC1, UFSP2, UGCG, UHMK1, UNC119B, UQCRH, URI1, USP31, USP36, USP48, USP53, UTP23, UTP3, VAMP2, VCL, VEGFB, VNN2, VOPP1, VPREB3, VPS13C, VPS36, VPS4B, VPS54, VSIG1, WASF1, WASF2, WASHC3, WBP2, WDFY2, WDR1, WNK1, WSB1, WSB2, XYLT1, YBX3, YEATS4, YIF1A, YIF1B, YIPF3, YPEL3, YTHDC2, YWHAE, YWHAH, YWHAQ, ZBTB11, ZBTB18, ZBTB3, ZBTB32, ZBTB33, ZBTB38, ZBTB48, ZBTB5, ZC3H6, ZDHHC12, ZDHHC21, ZDHHC3, ZEB2, ZFAT, ZFHX3, ZFPM1, ZMAT3, ZMIZ2, ZMYM2, ZMYND11, ZNF101, ZNF106, ZNF292, ZNF318, ZNF362, ZNF385A, ZNF407, ZNF485, ZNF561, ZNF592, ZNF641, ZNF681, ZNF706, ZNF736, ZNF740, ZNF76, ZNF804A, ZNF92, ZNG1B, ZSCAN21, ZSWIM4
